Gene lists read by software from the paper's tables and supplementary files (Rummagene). Names were converted to human gene symbols, whatever the organism studied; row order is not kept.

Genes (40): AGFG1, ANKH, ARL3, ATF3, ATP5PD, ATXN2, CDKN3, CDON, CHAF1A, CHPT1, CRIP2, CXCR4, DHCR24, DHFR, EIF4E, ERCC5, FDPS, FSTL3, GBF1, GCKR, HBEGF, HIBCH, IL15, INMT, ITGB1BP2, LAYN, LY96, MT3, PGF, PIK3R5, PSME1, RBM38, SNRPD3, SOD2, STAT2, TMEM140, TNFAIP6, TNFRSF21, TSG101, WASF2
Column: 42003_2021_2140_MOESM6_ESM.txt--SOCS3
Caption: Supplemental Data 3

Genes (40): ABCA8, ALB, ATAD2, CASP7, CD74, CDA, CDH13, CTSS, DHCR7, FLT4, GAPDHS, GNAI3, GPC4, GRB2, IARS1, IL7R, ISG20, KLK10, KLK8, KRT18, LGALS3, MED13L, MEF2C, MYH10, NFIL3, NOLC1, NT5E, PDHA1, PFN1, PIK3R3, PPP1R2, PRDX2, PSMD1, SLA, SLC12A3, SNAP91, SUCLG1, TPM2, UGDH, USP11
Column: 42003_2021_2140_MOESM6_ESM.txt--SLC2A6
Caption: Supplemental Data 3

Genes (40): ALCAM, CAV2, CD47, CENPE, CHST2, CNN2, DDIT3, DDX10, ECD, EGFR, ELOVL5, FADS1, FLT3LG, GMPR, GSPT1, GSTZ1, IL18, IMMT, INHBA, IRF1, IRF2, LUM, MTHFD1, NDUFA8, NOS1, NOTCH2, PFKM, PRSS36, PSMG1, RACK1, RHOB, RNF123, RPA1, SEMA3B, SERPINC1, SPON1, SRF, STAT5A, TAF1C, YBX2
Column: 42003_2021_2140_MOESM6_ESM.txt--PTGER4
Caption: Supplemental Data 3

Genes (40): ADH7, ANXA1, ATP1A1, BMP2, BUB3, CCND2, CHFR, CKM, CNN3, CYTH2, DAB2, DIO1, DLD, DNTT, FABP5, GABBR1, GEMIN4, GNE, GOT2, IDH3B, ITGA7, KRT18, LMNA, MINPP1, PFN1, PLA2G12A, PRF1, PSMA3, RAPGEFL1, RET, SLC38A2, STMN1, STS, SYNJ2, TAOK2, TARBP2, TGFB1, TMEM45A, TRIM14, UCHL5
Column: 42003_2021_2140_MOESM6_ESM.txt--DUSP5
Caption: Supplemental Data 3

Genes (40): AMIGO2, B4GALT2, BCAN, BNIP3, CD82, CPB1, CSF2, DHRS1, EMP3, FCGR1A, FUCA1, GADD45B, GZMB, HMGCS1, IGFBP7, IL12RB1, ITIH1, JAK2, MAPK10, MDH1, MID1, MRAP, OPA1, PABPC4, PDLIM3, PLEK2, POLH, PROCR, RXRA, S100A11, SLC16A1, SMAD7, SMARCC1, SMC1A, TARS1, TIPIN, TNP2, TNS1, TRAF1, YKT6
Column: 42003_2021_2140_MOESM6_ESM.txt--SERPINB2
Caption: Supplemental Data 3

Genes (40): ALDH18A1, ARID5B, ATF3, BASP1, CACNA1H, CALR, CCT5, CDK2, CETN2, CPEB2, CRAT, CTSE, EPCAM, EZH2, FDXR, FUT8, H2AC25, IGF2, IL2RA, IL7, ILF3, INSIG1, ITGB1BP1, KLC1, LCLAT1, LCP2, MAGIX, MAP1B, MARCHF1, MDK, PLIN2, PRSS23, RNF4, SLC25A11, SLC26A2, TJP3, TK1, TNFSF9, VNN1, ZW10
Column: 42003_2021_2140_MOESM6_ESM.txt--NFIL3
Caption: Supplemental Data 3

Genes (39): ARHGDIG, ATP5ME, CAV1, CDC14B, CDC7, CDCA8, CNDP2, CYC1, DDIT4, DMTN, DNAJA1, ETFDH, FBN1, GALC, GSN, HBZ, IFI30, IFNB1, IL3RA, INPPL1, ITGA5, MARK4, MIOX, NMUR1, NR1H4, POLD1, PRPS2, PTPN11, SIAH1, SLC22A5, SLC26A2, SOCS1, SOCS3, SQLE, TENT4A, THEM4, TP63, TTR, ZEB1
Column: 42003_2021_2140_MOESM6_ESM.txt--SERPINE1
Caption: Supplemental Data 3

Genes (39): ACP1, ADAM10, ALDH2, AMPD3, ARL4A, ARL8A, CACNG1, CALML5, CANT1, CASP5, CD36, CDKN2A, CLDN6, CYFIP1, ESPL1, FCMR, HDGF, HSPA4L, HSPA9, IGFBP5, IL12RB1, IL2RB, INCENP, IRF2, ITPK1, JAK2, KLF1, MGP, MST1, PDHB, PTEN, RETSAT, RIT1, SLC25A19, SLC6A6, SNAP25, SULT1A1, TNFAIP8, VCAN
Column: 42003_2021_2140_MOESM6_ESM.txt--TRIB1
Caption: Supplemental Data 3

Genes (38): ACE, ARPC2, ATP5MF, BCL2, CCR1, CDK7, CEP57, CHKA, CKS1B, CSF1, DYRK1A, ECI2, EPHX1, F3, FETUB, GPC3, HLA-DMA, IFI30, IRF1, KRT1, MKNK2, NCAPD2, PCP4, PDE4B, PPFIA4, PRPF31, RAB5A, RNF11, SEC11A, SLC12A2, SLC29A1, SMAD7, STAT4, SULT2B1, TLR1, VEGFA, XPO7, XRCC5
Column: 42003_2021_2140_MOESM6_ESM.txt--TIPARP
Caption: Supplemental Data 3

Genes (39): ABHD4, ALDOA, B3GALT6, BCAR3, BRAF, CCT2, CD7, CNTFR, CPQ, CROT, CXCL1, CYP1A1, CYP51A1, DGCR8, EIF4A3, EXO1, FGL2, GOLGA4, GPD1L, IL15, KLF7, LPAR1, MB, MKRN1, MTHFR, NDST1, NDUFB7, NEK7, PAPSS2, PARP12, PPP2R1B, PRRX1, RANBP1, RXRG, SDHD, SNX24, SOD1, SRC, UXT
Column: 42003_2021_2140_MOESM6_ESM.txt--RELA
Caption: Supplemental Data 3

Genes (39): ABCB11, ACSL5, ACTN1, ALDH1A1, ARHGAP4, ATP6V1F, C3AR1, CAB39L, CDK5R1, CNP, CTSE, FGL2, GAD1, H2AJ, H2AZ1, HLA-DOB, HSPA5, IDH2, IRAK2, IRS2, KARS1, LCK, MRE11, NAB2, PBX2, PLA2G2A, POP4, PRNP, PTK2, RAD51, SEC24D, SMOX, SPHK1, SPOP, SULT1A1, TFAP2C, TNFAIP6, VDAC3, WNT5A
Column: 42003_2021_2140_MOESM6_ESM.txt--BIRC2
Caption: Supplemental Data 3

Genes (39): AKR1C2, AP1G1, ARPC3, ATOX1, CD8A, CDC42EP4, CDO1, CXCL9, DDT, DEK, EEF1AKMT1, EEIG1, ENO1, ENO2, ERO1A, F3, HSDL2, ITGB3, KIF4A, MAPK14, ME1, MTX2, MYOT, PEX11G, POMC, RIPK2, RPS6KA3, SAP30, SCHIP1, SDC1, SURF1, TENT5A, TFDP1, TFDP2, TRAF1, TRAF4, TRIM26, TTC39A, UGT2B17
Column: 42003_2021_2140_MOESM6_ESM.txt--CXCL6
Caption: Supplemental Data 3

Genes (39): ADORA2B, ALDOA, BCL2, CADM1, CAPN5, CCND1, CD44, CEBPG, CELSR2, CTSF, EIF4G2, ERBB2, GAA, GJA1, HMGCS1, HMOX1, ICAM1, IDI1, IFT88, IL4R, LMNB1, MAP4K2, MAPK1, MEF2D, MMP14, MXI1, PIK3CA, PITX2, PLOD2, PNP, PUS1, SASS6, SDHB, SLCO1A2, TKFC, TLR8, TSC22D1, VCAM1, VDAC3
Column: 42003_2021_2140_MOESM6_ESM.txt--LITAF
Caption: Supplemental Data 3

Genes (39): ADA, ALDH1A1, BAG3, CCL4, CD151, CD274, CMTR1, CSRP1, CYB5B, GOSR2, GRK5, HBB, ID2, IER3, IER5, IGF1, IL7, ITGAV, KIF22, KLK7, KPNB1, LATS1, LSR, MDH1, NCK1, NPTXR, P2RX7, PCOLCE, PDLIM5, PRSS23, PTEN, SDC4, SDHC, SERPINA6, SMTN, TKTL1, TMPRSS6, UGP2, XPOT
Column: 42003_2021_2140_MOESM6_ESM.txt--TNFAIP6
Caption: Supplemental Data 3

Genes (39): ATP5MC2, BCL2L10, CACNA2D2, CALB2, CD1D, CD47, CDKN1A, CIITA, CLN8, CPM, CXCL11, DUSP1, EIF2S3, GREM1, GZMB, IL2RG, JPT1, KDELR3, KLKB1, MIF, MOSPD1, NCS1, NEK2, NME3, OLFM1, OPHN1, RPS6KA3, SHMT2, SLC11A2, SLC27A1, SRM, SSR3, STBD1, SULT1B1, TAX1BP3, THNSL2, TMEM100, TMEM50A, UNG
Column: 42003_2021_2140_MOESM6_ESM.txt--CD44
Caption: Supplemental Data 3

Genes (39): ADAMTS1, BCKDHA, CA2, CCL7, CD2, CEBPB, CHRNG, CNP, CNTN1, CSF1, DCPS, GAA, GABARAPL1, GCDH, GTF3C5, IER3, IMMT, ITGB1, LBR, LPAR6, MSRB2, NAMPT, NANP, NR1I2, PFN1, PLAUR, RAPGEFL1, RCE1, RDH11, SELL, SLC25A37, SMC1A, STAM, STAM2, TSC22D1, TXNRD1, UBA2, VLDLR, WASL
Column: 42003_2021_2140_MOESM6_ESM.txt--INHBA
Caption: Supplemental Data 3

Genes (39): ABCA1, AMACR, ASB13, ASCL1, C3, CALM1, CAV1, CCNE1, CNOT2, COL5A3, CTBP1, FASLG, G6PD, GADD45G, GC, GCH1, GPD2, GRINA, H1-6, HUS1, IL11, KPNB1, LTB, MAP3K11, MDH2, MOV10, NCOA4, NR4A2, NT5C, P2RY2, PKLR, RGS16, SELP, SLC30A1, TFPI2, TMBIM6, TPD52L1, TSPAN4, ZNF292
Column: 42003_2021_2140_MOESM6_ESM.txt--PLAU
Caption: Supplemental Data 3

Genes (39): ABCA1, ABCA4, ABCB6, ACOX2, AK1, AKAP12, ALDH3A1, BID, CASP8, CBX8, CD36, CD40LG, CDCA3, COL11A1, DOCK9, GMCL1, GPR18, HRAS, HSD11B2, HSPB2, HYCC2, IGFBP1, IL17RB, KIF20B, LEP, MMP2, MMP3, NHERF1, NOD1, PSMA7, RHOB, SHC1, SLC25A3, SNAP23, SOS1, STAB1, STC2, TIPARP, VCAN
Column: 42003_2021_2140_MOESM6_ESM.txt--MYC
Caption: Supplemental Data 3

Genes (38): ABCA3, ABL1, ADCY6, ASF1B, ATP6V1D, CD36, CDC42BPA, CDH8, CES1, CISH, DAPP1, FFAR2, FPR1, GTF2H1, HTRA1, IL2RA, KRT13, KYNU, MEP1A, MTNR1A, PLAUR, POLG2, PTH1R, RAB1A, SCD, SCN1B, SGCA, SLC22A5, SLC35B2, SLC6A8, SOD1, SPCS3, TOP1, TPST1, TRA2B, TTR, TXNIP, VDAC2
Column: 42003_2021_2140_MOESM6_ESM.txt--TNFRSF9
Caption: Supplemental Data 3

Genes (37): ATP1A3, BDKRB2, CAVIN3, CDK13, COX5A, EBP, ELOVL6, ERCC3, FGF2, FRK, GLA, GP1BA, GP2, H2AX, HCLS1, HELZ2, IL6ST, NLRP3, ODC1, PDHB, PDS5B, PGM2, POLA2, PROK2, PTBP2, PTK2B, RASGRP1, RFC4, SHMT2, SLC23A1, SLC25A28, TAP1, TFRC, TIAM1, UBE2D3, VDAC2, ZFP36L1
Column: 42003_2021_2140_MOESM6_ESM.txt--SGK1
Caption: Supplemental Data 3

Genes (38): ACADM, APOA1, APRT, ATP6V1B1, ATXN1, CAB39, CCN5, CCND3, CD207, CDK6, COX7A1, DBF4, DHRS2, EPB41L2, GNAI3, GYS1, HYAL2, IGF1R, KIF1B, LTC4S, NAP1L2, NUDT12, PA2G4, PLAT, PNO1, PSME2, PTGES, RCL1, SDC1, SELL, SFMBT1, SLC1A4, SNTB1, SRSF1, TDO2, TIMELESS, TMEM176B, USP14
Column: 42003_2021_2140_MOESM6_ESM.txt--TNIP1
Caption: Supplemental Data 3

Genes (38): ABCA1, ADORA2B, ADRM1, AKAP12, AP2M1, AQP3, CCR8, COL4A2, COX7A2L, EIF3A, ERCC8, FASN, FOSB, GADD45A, GSTT2, HELLS, IFNGR1, ITSN1, LARGE1, LCP2, MYL9, PCBP1, PERP, PIK3R3, PRKAR2A, PTCH1, RPS14, SERPINA1, SERPING1, SPARCL1, STIL, STX12, SULT2B1, TACR1, TKTL1, TOP1, TRAFD1, WRAP73
Column: 42003_2021_2140_MOESM6_ESM.txt--NAMPT
Caption: Supplemental Data 3

Genes (38): ABL1, ACTR3, APP, BATF2, BHLHE40, CCL5, CD63, CRABP2, ENO3, EPOR, GP1BA, H1-0, HNRNPA1, IMPDH2, KCNK15, MAP3K7, MEST, MGAT1, NBN, NOCT, NPM1, OPN3, PAOX, PLAT, PLG, PLXNB2, RAP2B, RMDN3, SHROOM1, SIT1, SLC7A1, SPEG, TF, TGFA, TIMM17A, TTK, UBE2S, ZBTB16
Column: 42003_2021_2140_MOESM6_ESM.txt--FOSL2
Caption: Supplemental Data 3

Genes (38): ADRA1B, ATP6V1E1, BRCA1, CCNA2, CD81, CDKN1A, CHST2, CNOT6, COL3A1, COQ8A, CRABP1, CTF1, DMC1, DTYMK, HMOX1, HSD17B14, IFNAR2, KIF2A, KRT13, LDLR, LRRC15, MTCH2, NCK2, NKX2-5, PEF1, POLB, PRKAG1, PRKDC, PRKN, PSME1, RIPK2, RNF31, S100A4, SCG3, SLC67A1, TGIF2, TNRC6B, TOM1L1
Column: 42003_2021_2140_MOESM6_ESM.txt--PNRC1
Caption: Supplemental Data 3

Genes (38): ACSL6, ANO1, CCRL2, CDC27, CKS1B, COL15A1, CPA2, CSNK2B, CYBB, DIO2, DLGAP5, FOXC1, GNB4, GNG12, HDAC9, HSPB8, KCNMA1, MAFF, NCAPH, NDUFA3, PHKA2, PLXNB2, PPARA, PPAT, PPIA, RAN, ROCK1, RRAGD, SDCBP, SLC2A3, SOD2, SOWAHC, SPINT2, SSPN, SYK, TNFRSF11B, TOP2A, VAPA
Column: 42003_2021_2140_MOESM6_ESM.txt--ID2
Caption: Supplemental Data 3

Genes (38): ALDH3A1, ARFGAP3, BARD1, BCR, CADM2, CARTPT, CCND1, CD59, EIF3J, ELF3, EMP1, FURIN, GAPVD1, HEXIM1, IL36R, KCNH2, LCK, MEFV, NCAPH2, NUB1, PEBP1, PRKAA2, PSAT1, PSEN1, RBP1, SCGB1A1, SF3A3, SIRT2, SLC1A5, SLC25A6, STMN1, SYNE1, TIMP1, TRIM25, UBE2D3, UGDH, USP1, ZFP36
Column: 42003_2021_2140_MOESM6_ESM.txt--CD69
Caption: Supplemental Data 3

Genes (38): ACTA2, AGRN, ALOX15B, ATF1, ATF5, BPHL, CCNA1, CDKN1C, CHRM4, CLIC3, CMPK1, COMP, CXCL10, DAD1, DCN, EGFR, EIF4G1, ELOVL5, ERCC1, GALE, GSR, HBEGF, IDH3G, IGF1R, LAP3, MGST3, MRPL23, OGFR, OLR1, ORC2, PROCR, RAB9A, RANBP9, REEP1, SLC23A2, SPAG5, TRAT1, XRCC6
Column: 42003_2021_2140_MOESM6_ESM.txt--IL7R
Caption: Supplemental Data 3

Genes (38): ABHD6, ACADVL, ATG10, ATXN1, CACYBP, CAPN3, CCL22, CDC45, CELF2, CTSC, CX3CL1, DLG4, EDN2, EFEMP2, EPB41L2, HTR7, HTRA1, KLK11, MET, MVB12A, MYL12A, MYO1C, ODC1, PEX11A, POLD3, PREP, PSEN2, PSMA2, PSMA3, REEP6, SCARF1, SLC2A1, SLC30A10, SLC38A3, SPHK1, TOPBP1, UPF3B, YWHAZ
Column: 42003_2021_2140_MOESM6_ESM.txt--EFNA1
Caption: Supplemental Data 3

Genes (37): APBB1, CA6, CAT, CXCL2, DUT, EBI3, EDEM1, ELF1, ETFA, GCLM, GUK1, IDS, IL1R2, KLK8, LCT, MAFF, MATN2, MSRB1, MTA1, MYH10, NDUFA5, NOL8, ODC1, PABPC1, PIN1, PLAC1, PODXL, RNF213, SCG5, SEPTIN9, SIRT2, SLC30A5, SOD2, SYNCRIP, UBE2I, XDH, YRDC
Column: 42003_2021_2140_MOESM6_ESM.txt--PHLDA2
Caption: Supplemental Data 3

Genes (36): ABHD2, ATP6V1D, BCAM, BMF, CDKN1A, CYP39A1, DEF6, DLD, DMP1, EFEMP1, FABP6, FYB1, FZD4, HDAC2, HDAC9, IRS2, KATNA1, KLF4, KLHDC3, LRP1, LTA4H, MTREX, NEDD4, NEFH, NFKBIA, PCOLCE2, PELI1, PPARD, PTPN21, SGCD, SYT11, TACC3, TIMM9, TNFRSF1A, TP53, XPO1
Column: 42003_2021_2140_MOESM6_ESM.txt--PFKFB3
Caption: Supplemental Data 3

Genes (36): ABCB9, ADRM1, AKT1, BAG1, CDSN, CFB, DRAM2, ELOVL5, EREG, HBZ, HCCS, IDH3A, IL1B, KCNQ2, KIF18B, KIF5B, LAMC1, LCK, LSM2, MAP7, PEG3, PF4, POLR3K, PRPF3, RORA, RXRG, SCARB1, SERPINE2, SFPQ, SORBS1, SP1, SRI, TES, TTC39B, TUBD1, ZFPM2
Column: 42003_2021_2140_MOESM6_ESM.txt--CCL5
Caption: Supplemental Data 3

Genes (36): ACKR1, ANXA4, AR, B4GALT1, BUB1, CACNA1B, CD86, CDC25B, CELSR1, CPQ, CYP4F2, DCP1A, DCXR, DNAJB1, DUSP1, EPHX1, GPC1, JAG2, KRT18, LYN, MAPK13, MGST3, PA2G4, PHF3, RPS6KA3, SEC61A1, SEMA3B, SLC30A3, SLC7A2, TIMM8B, TIMP1, TM7SF2, TMPO, TPX2, VBP1, VIPR1
Column: 42003_2021_2140_MOESM6_ESM.txt--YRDC
Caption: Supplemental Data 3

Genes (35): ABI3BP, ACTN2, AP2S1, ATP1B3, ATP6AP1, BATF, BMP6, CCL17, CCND1, CCP110, CHST2, DLST, EFNA3, FGF2, IFIT1, KIF3C, MIF, MMP15, MYL12B, NGF, PLAAT3, PML, POLA2, PSMA3, PSMA6, PSMD9, RETSAT, RPS19, SCAF8, SEMA3C, SEPTIN4, SRSF1, TGFB2, TNNT2, TXNIP
Column: 42003_2021_2140_MOESM6_ESM.txt--IFNGR2
Caption: Supplemental Data 3

Genes (35): BRCA2, CNBP, CXCR4, CYFIP2, DRAM1, FEN1, FKBP1B, FMO1, FUCA1, GINS3, HLA-DQA1, IMP3, ISCA1, ITGB2, ITIH3, JAK2, LHX9, LIF, P4HA1, PGS1, PPP1R3C, PSMC3, RABIF, RAC2, RELA, RETN, SERPINA6, SFN, SHROOM2, SIRT6, SLC7A5, TIMM13, TLR3, VAV2, VPS4B
Column: 42003_2021_2140_MOESM6_ESM.txt--SQSTM1
Caption: Supplemental Data 3

Genes (35): ABCA3, ACACA, AK4, AOC3, APLNR, APOC1, CDK2, CEL, CFB, CTCF, DPYSL4, EGF, FBN1, GCH1, GPR65, HRG, KDELR3, KRT1, LIPE, MPPED2, NOLC1, NPY5R, PDZK1IP1, PIAS3, PINK1, RPL18, SLIT3, SPCS1, STOM, TEAD4, TST, TUBGCP6, UQCRQ, WEE1, ZNF707
Column: 42003_2021_2140_MOESM6_ESM.txt--BTG3
Caption: Supplemental Data 3

Genes (35): ABCB7, ACVR2A, BTC, C8G, CASQ1, CEBPA, DNAJA4, DSC1, EFHC1, ESR2, ESYT1, GCLC, H4C3, KDELR3, KNL1, LAMA1, MSH5, NUDT9, OSMR, PNP, PRKCD, RARA, SIGMAR1, SLBP, SLC1A4, SLC1A5, SMAD2, SPTAN1, SULT2B1, TALDO1, TARDBP, TIAM1, TSN, UROD, WARS1
Column: 42003_2021_2140_MOESM6_ESM.txt--GADD45B
Caption: Supplemental Data 3

Genes (34): APOC2, CCL7, CCNA1, CD14, CD34, CDK1, CHEK2, CLDN7, CPT1A, DPYSL4, DTNA, ESR1, GCH1, GHITM, ICAM4, IDH2, IFNGR2, IGF2R, IL10RA, ITGAM, KIF13B, KLF5, KMT5A, NOLC1, NRP1, PAK4, PALLD, PDE6G, PMEPA1, PPP1R15A, TEX15, TOMM40, VDAC1, VEGFA
Column: 42003_2021_2140_MOESM6_ESM.txt--KYNU
Caption: Supplemental Data 3

Genes (33): ADORA2B, ARFIP2, ATP5MG, BTG2, CCR2, CD69, CKAP4, CLPS, COL8A2, DGKH, DNAJC15, GSPT1, ICAM4, IDI1, KMT5A, MOCOS, MRPS31, MXD1, MYOF, PDLIM7, PMM1, PSEN1, PTPN6, PTPRR, SERPINB2, SHE, SKIC3, SLC38A1, SLC6A6, SPC25, STIL, TYMS, VLDLR
Column: 42003_2021_2140_MOESM6_ESM.txt--G0S2
Caption: Supplemental Data 3

Genes (33): ADD1, AK1, BARD1, BCAP31, CCL20, CCN1, CCR4, CD44, CEBPG, CH25H, ENTPD7, EREG, FBN2, GADD45A, GPR183, HNRNPA2B1, HS3ST1, KNTC1, LTF, MICB, MSN, PARP2, PEA15, PHB2, PPIA, RAPGEF3, RBBP8, SPPL2A, TDO2, TRA2B, TRAFD1, TUBB2A, UBE2L6
Column: 42003_2021_2140_MOESM6_ESM.txt--BTG1
Caption: Supplemental Data 3

Genes (33): ABCA5, ADD3, AGL, ARG1, ATP2B1, CAVIN1, CD44, CLSTN3, CPN1, DAB2, DCTPP1, DDB1, DECR1, DNAJC3, ETF1, FTCD, FUS, HOOK3, IGFBP2, IL4R, MAFF, MAPK11, MIF, MMP9, MT2A, MYBL2, OLFML3, OSGIN1, TAGLN, TARS1, TNNI3, VEGFB, ZFP36
Column: 42003_2021_2140_MOESM6_ESM.txt--MCL1
Caption: Supplemental Data 3

Genes (33): ACTC1, ADD2, ANKRA2, ATP2A2, CASP2, CAV1, CYP11B2, EGFR, EXOSC10, GFRA1, ITGA2, KCNIP2, MAGI2, ME1, NFX1, NR3C1, P2RX4, PCSK1N, PFKL, PFN2, PNPT1, RETN, RIT1, RPL6, SMC3, SOX9, SUCLA2, SUCLG2, SULT2B1, SUN2, TNFRSF1B, TROAP, UROD
Column: 42003_2021_2140_MOESM6_ESM.txt--VEGFA
Caption: Supplemental Data 3

Genes (33): ANXA4, BEST1, BMP2K, CCNF, CLDN16, COQ3, CPOX, CTH, DDIT4, DDT, DHX58, EEF2, FARP1, GATA1, GOT2, HBEGF, IDE, IL16, KLF4, KLF6, MEF2A, MID1IP1, NBL1, PARP2, PCLO, RAC1, RAD52, RNASEH2A, SDC4, SOAT2, TENT4A, TOMM70, TRAF1
Column: 42003_2021_2140_MOESM6_ESM.txt--MAP2K3
Caption: Supplemental Data 3

Genes (32): ACKR5, ADCY6, ANKRD2, BPGM, BTG1, BTG3, CD44, CFP, COL1A1, CRB3, CUL3, DEK, DLAT, DLG1, DOCK10, DPP4, EXOC2, FABP1, GPC3, GPC4, HSD11B2, IDUA, KLF6, MMD, NABP1, PLCB2, PTGES3, RAD51C, SLC37A4, SMS, SVIL, TFCP2L1
Column: 42003_2021_2140_MOESM6_ESM.txt--CDKN1A
Caption: Supplemental Data 3

Genes (33): ACP2, AKT2, ALDOA, ARL4A, ARL6IP1, ATP6V1H, BMP2, CASP6, CASP8, CBR3, CCN1, CENPM, CLCN3, COQ8A, CYP4B1, DLG4, FLNA, GADD45B, HR, ITGA2, ITGB4, MAPK14, NR0B2, PAIP1, PDCD1LG2, PSMA1, RAD17, SCHIP1, SCN1B, SH2B3, TGM2, WAS, WDR1
Column: 42003_2021_2140_MOESM6_ESM.txt--CCN1
Caption: Supplemental Data 3

Genes (32): ABCD2, ACVR1B, ARHGAP10, BANF1, BTG2, CHRNA5, CXCL8, DDAH1, DEPTOR, DGUOK, E2F2, GLCE, H2BC12, H2BC3, HMGB2, HNF1A, HOMER2, HOPX, IFI30, ITGA10, ITGAL, LAMA2, NDUFB2, NTHL1, PPM1B, PSMC6, RABIF, RAD51C, THBS1, TLE4, TNFAIP3, TRIB3
Column: 42003_2021_2140_MOESM6_ESM.txt--TANK
Caption: Supplemental Data 3

Genes (31): ACE, ARAF, BAIAP2, BTG3, CA12, CBX5, CCL2, CDC42BPA, CIDEA, COPB2, CTPS1, CYP26B1, DENND2B, FDX1, FGF22, FYN, G6PC1, GLIPR1, GPR83, HAGH, HOXD11, HPN, INHBB, KLRD1, MYC, NPTX2, PDGFRB, PLPPR4, POLL, SRC, UFM1
Column: 42003_2021_2140_MOESM6_ESM.txt--IFIT2
Caption: Supplemental Data 3

Genes (31): AMD1, ANPEP, ARHGEF12, ARHGEF6, ATP6V1C1, ATRX, CAVIN1, CCNG1, DDC, DSC2, FGL2, GAL, H1-0, HADHA, HEXA, HPCAL4, HSPE1, IDI1, IFRD1, ITGA6, KDM7A, PAPSS2, PDGFB, RARS1, RFC1, SEMA4D, SIRT1, SMAD5, TFCP2L1, TRIB1, VAMP8
Column: 42003_2021_2140_MOESM6_ESM.txt--IL18
Caption: Supplemental Data 3

Genes (31): AADAT, ACOX3, ACTG1, AQP3, ATP6V1C1, BGN, CASP7, CBX1, CD46, CD48, COL4A1, ETFB, F2RL1, FAM120A, HS6ST2, HTR5A, KALRN, KLF6, MARCKS, MPG, NCAM1, OPTN, OXT, P3H1, POLD2, SH2B2, SLC1A1, STC1, TGFBR3, TLR2, VWA5A
Column: 42003_2021_2140_MOESM6_ESM.txt--TUBB2A
Caption: Supplemental Data 3

Genes (31): ABAT, ANXA10, BAG1, CCND2, CD48, CDK1, CHMP1A, DLC1, DRC1, DSCC1, DUT, EBP, IMMT, KCND1, MAOB, MVD, NIN, NMT1, PECAM1, PLCL1, PPM1G, PPP1R15A, PRDM4, RAP1GAP, REEP6, SAR1B, SECTM1, SYNGR2, TALDO1, TGFBR2, VEGFC
Column: 42003_2021_2140_MOESM6_ESM.txt--IRF1
Caption: Supplemental Data 3

Genes (31): CTNS, CTSD, CXCR6, DHRS7, DKC1, FBLN1, FRK, GNAI3, HNRNPD, HSPH1, IL15RA, IL2RG, ILF3, JAK2, MACROH2A2, MMP14, MMP7, NDUFB4, NF2, NHERF4, NUP58, PCM1, PGM2, PICK1, PLOD1, POLA1, PSMC6, PTGFR, SELP, TSPAN13, TXNIP
Column: 42003_2021_2140_MOESM6_ESM.txt--FOS
Caption: Supplemental Data 3

Genes (31): ADAM9, ADH5, AFF1, AGO4, ANKH, APEX1, ATP2C1, C9, CD40, CLVS1, COL15A1, COL6A3, DEPDC1, DUSP6, ETS1, FDXR, GLIPR2, MTMR10, NFE2L1, NRIP2, PIM1, PTPRE, RALBP1, SDC2, SERBP1, SGCD, SLC16A1, SLC1A2, TYRO3, UQCR10, YTHDC1
Column: 42003_2021_2140_MOESM6_ESM.txt--OLR1
Caption: Supplemental Data 3

Genes (31): AFF1, ARHGEF9, CCNT1, CFH, CNIH2, CPB2, CRAT, CRP, CSTF2, DCK, ELL2, ETFDH, EZR, GMPPB, GP1BA, HINT1, HMOX1, ITK, KLK10, NMT1, NSDHL, PCDH1, PLOD1, PPP2CB, PRDX5, RALA, RGS11, RHOT2, RRM2, SMPDL3A, TRAFD1
Column: 42003_2021_2140_MOESM6_ESM.txt--RHOB
Caption: Supplemental Data 3

Genes (31): ABCC2, ADIPOR2, ALOX15B, CDKN2C, COQ5, CPEB3, CYLD, DHCR24, DMPK, GPX4, GRM8, HLA-DRB1, IRF2, LAT2, MATN3, NAGK, NCR1, NFKB1, P2RY2, PAXIP1, PLSCR1, PRDX4, RPN1, S100A13, SLC2A1, SLIT2, SSH2, TAPBP, TFAP2C, TGFB1, ZWINT
Column: 42003_2021_2140_MOESM6_ESM.txt--AREG
Caption: Supplemental Data 3

Genes (31): ACSL4, ATRX, BCAM, BLVRB, BTG1, CDK1, CDKN1B, CFD, EIF4E, ERO1A, ETS2, FURIN, FYN, GBP6, GSTM1, IGSF1, KRT31, LAMA4, MAP4K1, MGLL, MYC, MYH11, MYL9, NSDHL, PDHX, PIGQ, PSMC4, RGS16, STRBP, TG, VDR
Column: 42003_2021_2140_MOESM6_ESM.txt--NINJ1
Caption: Supplemental Data 3

Genes (31): ACSS1, ADCYAP1, AGPAT3, BRS3, CCL19, CISH, CTH, DCT, ELP1, FBLN5, FMO1, GSR, HPRT1, JAK2, KLF3, LCP2, LIG3, MFN2, MYH9, NPC1, ODC1, PTPRJ, RAB3GAP1, RARS1, RELN, SERPINB6, SGCE, SLAMF1, SLC6A8, TCF19, TK2
Column: 42003_2021_2140_MOESM6_ESM.txt--ZBTB10
Caption: Supplemental Data 3

Genes (31): AIFM1, ALOX15, ASNS, BAZ2A, BGN, CALU, CASP6, CDC6, CSTF3, ENO3, EPB41, FARP1, GLA, GNAI1, HLA-G, IGF1, KCNN4, LCK, LEFTY2, NUDT11, NUP50, PDLIM5, PLA2G4A, PSMB10, PSME3, RAD1, SLC16A3, TKTL1, TNFSF11, USP1, WWP1
Column: 42003_2021_2140_MOESM6_ESM.txt--PLPP3
Caption: Supplemental Data 3

Genes (31): ACAA2, ADD3, ANG, BCL2L1, BPHL, CFP, CKB, DDX21, FARP1, FSHB, GLRX, GPX4, GTF2H5, HIF1A, IDH3A, IDH3G, LAMP2, LBR, MAPK14, MEP1B, MT1E, MT2A, NUPR1, PIK3CB, PRCP, PRRX1, RPL22, RPL39, SLC7A5, SYNPO, TMEM176A
Column: 42003_2021_2140_MOESM6_ESM.txt--KLF4
Caption: Supplemental Data 3

Genes (31): AHR, AMFR, ATP7A, C1QA, EIF3J, ETFB, FST, GNA15, HNRNPA3, HPRT1, IDUA, IL1R1, KCNH2, LGALS1, LIFR, LRRC8C, MAP4K1, NBN, NLGN2, PDLIM3, POLR3G, RBL1, RHOF, RIPK1, SCG3, SRD5A3, SRI, TCN2, TMEM9B, TNFRSF12A, USP8
Column: 42003_2021_2140_MOESM6_ESM.txt--CXCL11
Caption: Supplemental Data 3

Genes (31): ABCE1, ACACA, BOLA2, CCNE1, CDKN2AIP, COL2A1, COX11, DHRS2, ECT2, ENTPD5, EZH1, FMOD, GFI1, GPX3, HMGCS2, INPP4B, KLRK1, METAP1, MGMT, MINDY1, MT2A, NCBP1, NMI, NUMA1, PREB, PTGS2, PTTG1, RHOG, SDC3, TNNI3, YWHAH
Column: 42003_2021_2140_MOESM6_ESM.txt--SAT1
Caption: Supplemental Data 3

Genes (31): ALDOA, CASP3, CD8B, CTSB, ECHS1, ELOVL3, EPB41, FOS, GPX4, GTF3C5, HDLBP, ID2, IGFBP5, IL33, ISCU, L3MBTL4, MAOA, NXT1, PARVA, POM121, PPT1, PTGER3, PVALB, QDPR, RAD54L, RHOG, RPLP0, SDC3, TNFRSF1A, UBR7, UPP1
Column: 42003_2021_2140_MOESM6_ESM.txt--CSF1
Caption: Supplemental Data 3

Genes (30): ABCE1, ACSM3, ATG4A, COL5A1, CRAT, EFNA5, F2, GEM, GPHN, IGFBP4, IL12RB2, ITGB3, KRT8, LAMP2, MAFB, MCM2, MPC2, PLEK, PMPCA, POLE4, PSMB2, PTP4A3, RAPGEF6, S100A9, SH3BGRL2, TCHH, TFF2, TIPARP, TPBG, ZNF365
Column: 42003_2021_2140_MOESM6_ESM.txt--GPR183
Caption: Supplemental Data 3

Genes (31): ADAMTS5, APOC3, ATP6V0B, BDNF, CDA, CLDN9, CYB5B, DMRT1, EIF1AX, ELF4, EPHA2, IL6, ITGB1, KIF22, LCP1, LTC4S, MFHAS1, NPFFR2, PFKFB3, PIM1, PKP1, PLAUR, PRP4K, PSMD12, PYCR1, SLC29A1, SLC37A1, SNX9, SSTR4, TDRD7, TUBG1
Column: 42003_2021_2140_MOESM6_ESM.txt--PMEPA1
Caption: Supplemental Data 3

Genes (30): ALYREF, AMH, ANXA2, B4GALT1, COPZ2, CSAD, CTCF, CXCL1, D2HGDH, GAD1, GPX4, HIF1A, HSPA13, HSPB8, ID1, IFNAR1, JUN, LY86, MYL4, MYLK, NGF, P2RY1, PCGF5, PLEC, SC5D, SLC24A3, SLC25A5, TFF3, UCK2, YWHAE
Column: 42003_2021_2140_MOESM6_ESM.txt--PTPRE
Caption: Supplemental Data 3

Genes (31): ACHE, ADSL, ARID4A, BMP2, CA2, CALCR, CANX, CFTR, CNOT9, DLST, EGFR, EIF4E3, F3, FCGR2B, FOXC1, GGH, ICOSLG, IFITM3, MAPKAPK3, MCM7, MRPL40, PDCD1, PGAM2, RNF19A, SNAI2, SSPN, STAU1, STC1, TGFB1, USP11, VTN
Column: 42003_2021_2140_MOESM6_ESM.txt--TLR2
Caption: Supplemental Data 3

Genes (30): ARHGDIA, BTG2, CHRNG, COX15, CUL1, DDIT3, ESRP2, GAL, GBP2, GNAI2, ICAM2, ICOS, ID2, JAM3, KIF20A, NPR2, RASGRP1, RNASEL, RPN1, SCN8A, SERPINA3, SFRP1, SLC16A7, SLC7A11, SQOR, SUCLA2, TIMP3, TUBB, VAMP8, YWHAQ
Column: 42003_2021_2140_MOESM6_ESM.txt--ACKR3
Caption: Supplemental Data 3

Genes (31): ACOX2, ALCAM, ATP2B1, AURKA, CASP9, CD274, CYB5A, EMP1, ETFDH, GYS2, HSPA4, IFITM1, IGF1R, IP6K1, KCNE2, MTARC2, NTRK3, PFKP, PKIA, PLOD3, PRKCA, PRKCG, REV3L, RGS16, SDHA, SERTAD3, SLC11A2, SMC6, TOB1, UPF1, VDAC1
Column: 42003_2021_2140_MOESM6_ESM.txt--KLF10
Caption: Supplemental Data 3

Genes (29): ADIPOR1, ALAS1, CAV1, CD38, CDH15, CTSS, DLD, DR1, EDF1, FBXO5, FDFT1, FHL2, HNF4A, HOXB1, HRG, IL6, IRAK1, KCNJ2, LTB, MFSD6, NAV2, NBL1, NIBAN1, PPT1, RPS9, SLC37A4, SMARCC1, XPNPEP1, ZW10
Column: 42003_2021_2140_MOESM6_ESM.txt--MARCKS
Caption: Supplemental Data 3

Genes (30): ABCC5, APLP1, ASNS, CXCR4, DNAJC1, DNM1L, ENPP1, FGF18, GSDME, HDAC5, ITIH5, KIT, KLHDC8A, LHPP, LY6E, MNAT1, MTIF2, NUSAP1, OSTC, PA2G4, PLSCR1, S100A1, SFN, SHC1, SLC25A4, SNRPD2, TBK1, TYR, USP12, ZBP1
Column: 42003_2021_2140_MOESM6_ESM.txt--LAMB3
Caption: Supplemental Data 3

Genes (29): ANXA1, APBB2, ATP6AP1, BANK1, CD302, CNTFR, CPE, CPT1A, DCUN1D1, EFNA3, FBLN2, FKBP4, GLUL, GNB2, GZMA, HNRNPU, IL18R1, IL33R, IRF7, MPZL2, OPN3, PXN, SDHC, SEC11A, SMC2, SSRP1, TMED2, TPSAB1, UPP1
Column: 42003_2021_2140_MOESM6_ESM.txt--CEBPB
Caption: Supplemental Data 3

Genes (29): AARS1, ABHD2, ALDH1L1, ARF4, ATL2, BCAR1, BCAT1, CD55, CD81, CLU, CP, CYP4A22, GFUS, HDDC2, IL10, IL5, MSX1, MYO1C, NAP1L1, NASP, PIK3CD, RBM14, SLC25A20, SPARCL1, STIP1, STX3, TOP2A, TOR1B, WNK4
Column: 42003_2021_2140_MOESM6_ESM.txt--TRIP10
Caption: Supplemental Data 3

Genes (29): ABCB1, ACSL1, ANP32E, AR, AURKA, CBR1, CD2AP, CD96, DCAF10, DLC1, EIF5, FGFR3, GABARAPL1, GPAT4, HSPA5, IFNGR1, ISG20, KCNA3, KLF7, LIF, MTRR, NFASC, NPHS1, PSMB5, PSMD3, PTX3, RAE1, RBCK1, RPA2
Column: 42003_2021_2140_MOESM6_ESM.txt--F2RL1
Caption: Supplemental Data 3

Genes (29): AKAP13, APOE, AQP7, B3GNT3, CCN2, COL1A1, COX17, CSK, ENO2, FZD8, GNB2, HAS2, HMGB3, LPCAT3, MT1E, PDE4B, PIK3R3, PLIN2, PSMD13, RPL36, RRM1, SCGB1A1, SGK1, SLC20A1, SLC39A6, SQLE, UMPS, USH1C, YPEL5
Column: 42003_2021_2140_MOESM6_ESM.txt--KLF9
Caption: Supplemental Data 3

Genes (29): CCDC106, CHST3, CSF2RA, CYB5R3, CYP1A1, DBP, DCBLD2, DYRK2, EIF1B, FAM162A, GPX3, HDAC6, HIF1A, ID2, IL18R1, IPO7, ISG20, JUN, MADD, MRAS, MVP, ORC6, PGM1, SDC3, SEC14L1, SF3A1, SLC12A4, SYT12, TKT
Column: 42003_2021_2140_MOESM6_ESM.txt--LDLR
Caption: Supplemental Data 3

Genes (29): AHNAK, AK3, BTBD3, CCL2, CD44, CDK4, CEP131, FERMT2, GALE, HAS2, IL7, LAMP3, LDHC, LSM7, PAX3, PDE4DIP, PLA2G7, PLK1, PPP2R5B, PRDX6, PRKACA, RAD21, RNF19B, SIRPA, TMEM97, TOMM22, TPD52, UQCRC1, USP15
Column: 42003_2021_2140_MOESM6_ESM.txt--TGIF1
Caption: Supplemental Data 3

Genes (29): ACAT1, AGL, ARPP19, BATF, BCAP31, BPGM, CAT, CDK4, CDK5R1, DKK1, ERH, ERP29, GLRX, GRB7, ICOSLG, IL2RG, LLGL1, LXN, MED24, NUDT21, POLE, PRKCD, PRKCH, RIOK3, S100A12, SLC46A3, SLC67A1, VIP, VPREB1
Column: 42003_2021_2140_MOESM6_ESM.txt--RNF19B
Caption: Supplemental Data 3

Genes (28): ATG4B, B4GALNT2, BCL11B, CD70, CDKN1A, CENPA, CMTR1, COPS5, DNMBP, ERBB3, FLNC, GRB2, H2AZ1, ICA1, MAPK13, MRPS11, NPM1, OMD, PTGDS, RASAL2, RBX1, RPL14, SIDT2, SNAI2, STARD3, STEAP3, TNFRSF8, TSHB
Column: 42003_2021_2140_MOESM6_ESM.txt--DRAM1
Caption: Supplemental Data 3

Genes (28): ATP6V0C, AUTS2, BRMS1L, CACNA1F, CANT1, DLAT, DST, ETF1, FABP5, FOXJ2, GABARAPL2, GAPDHS, HOMER1, HOXC10, IL10RA, IL4R, MARK2, MPP2, NEDD9, PARD6G, PCNT, PHEX, PITPNC1, PPARGC1A, PSMB3, RGS1, SRSF6, SYNGR2
Column: 42003_2021_2140_MOESM6_ESM.txt--B4GALT1
Caption: Supplemental Data 3

Genes (28): AKR1B10, ALMS1, B2M, BCL2, BIK, CAV3, CCL11, COL9A1, CTPS1, DHCR24, EREG, GALM, GMPR2, GNGT2, GSK3B, IFRD1, KRT13, MEST, MRPL15, PDK4, PTGR1, RPS6KA5, SAT1, SLC31A1, SLC35D1, SLC6A12, TCEA1, TPM4
Column: 42003_2021_2140_MOESM6_ESM.txt--DNAJB4
Caption: Supplemental Data 3

Genes (28): ADRM1, AQP9, BHLHE40, CUL4A, CYB5A, DCN, DCTN4, DOCK4, GAD2, GCNT2, JAK1, KPTN, KRT15, NCBP2, NME1, NRXN2, NUP205, P2RX6, PDCD4, POU2F1, PRELID3B, RAD50, RIOK3, RIPK2, SQSTM1, TIMM10, TPRKB, VEZF1
Column: 42003_2021_2140_MOESM6_ESM.txt--CSF2
Caption: Supplemental Data 3

Genes (28): BCL2L2, CD69, COX17, CYP4F11, DST, EOMES, EPHA2, EPHB2, FLNA, GJA1, GLO1, HAS1, HAX1, KCNMB2, KRT15, LDHA, LPIN2, MAP3K20, MMP12, PPP1R3C, PTPRD, PTPRG, RRP8, RTN3, SLC7A1, SORD, TOB1, TRA2B
Column: 42003_2021_2140_MOESM6_ESM.txt--PDE4B
Caption: Supplemental Data 3

Genes (28): CHUK, CMPK2, COG2, CSE1L, ECI1, FBXO4, FEZ1, FOXN3, GPR65, IL1A, IL4I1, KCNIP3, KCNK5, KIFAP3, KLHL24, LARGE1, MAPK8IP2, MYD88, NDUFAB1, NOP2, PAX4, PC, PHGDH, PMP22, PSMB10, SERPINE1, SLC30A3, SLC7A2
Column: 42003_2021_2140_MOESM6_ESM.txt--SNN
Caption: Supplemental Data 3

Genes (27): ACHE, BTG2, CCNO, CDK2, CPE, CROT, CUL1, ERBB2, FAS, FDX1, G3BP2, GMPS, HMGA1, IGFBP4, IL13RA1, LAD1, LPIN1, MRPL11, MXD1, PAICS, PMM1, PPP4R2, PSMA2, PTRH2, RHOF, SCARB1, TP53INP2
Column: 42003_2021_2140_MOESM6_ESM.txt--PLEK
Caption: Supplemental Data 3

Genes (27): ACOX1, ARHGAP29, AXL, BMP1, CDH13, CDR2, COPA, DNAJA1, EIF3D, FXN, GPR3, MPZL2, NHP2, NOL3, ONECUT1, PDHA1, PIM1, RHOH, RRP9, SDHC, SLC25A1, SS18, STAG1, TIMP2, TPD52L1, TUBB2B, XRCC3
Column: 42003_2021_2140_MOESM6_ESM.txt--STAT5A
Caption: Supplemental Data 3

Genes (27): ANKH, CCND3, CDC6, CLDN3, CLNS1A, CXCL14, DAP3, EEF1E1, GART, GRID2, IFI30, IGSF6, LRP1, LUC7L3, MEFV, MMP2, MMP8, MRPS12, NOD1, NQO1, RAP1GDS1, RASAL2, RFC4, SAMM50, SDC2, TBC1D30, TRAIP
Column: 42003_2021_2140_MOESM6_ESM.txt--DENND5A
Caption: Supplemental Data 3

Paper: PMC8175556 (part 2 of 3)
